Paper: PMC10719601
Gene lists read by software from the paper's tables and supplementary files (Rummagene). Names were converted to human gene symbols, whatever the organism studied; row order is not kept.

Column: main.nxml--BM
Caption: urine were significantly higher from children at early stage AS than in healthy children (**Table 4**)  Significance levels (P-values) of BM concentrations in blood and urine different in patients and healthy controlsLess severeSerumADPa1AGPAGTColXIIIGSLRGP1HABP2PICPTGFßVTNC9C4BPCRPLUMFMNCFHCFIFGGC1q
Genes (11): AGT, FGG, CFI, VTN, CRP, CFH, HABP2, WDTC1, FMN1, C9, LUM
